Paper: PMC9661444
Source: Rummagene, which extracts columns of genes from supplementary tables. Genes are given as human symbols even where the study used another organism, and not in the table's order.

Column: mmc2.xlsx-up_METTL3_OE_vs_Control-Unnamed_4
Caption: control group, including 706 m6A hypermethylated mRNAs and 686 m6A hypomethylated mRNAs (Figure 5C; **Table S1**)  Table S1. Differentially m6A methylated mRNAs between METTL3-overexpresssed group and control group
Genes (322): ADAMTSL5, ADARB1, ADM, AFG2A, AJUBA, ALG11, ALKBH7, AMER1, AMOTL2, ANKLE2, ARAF, ARHGAP39, ARHGAP45, ARHGEF4, ARID2, ARID4A, ASPM, ATAD5, ATP1B1, ATP6V0E2, ATXN7L1, BABAM1, BAZ2A, BCORL1, BCR, BLOC1S1, C1RL, C6orf132, C8orf33, CACHD1, CACNB1, CAPZA1, CASC3, CCDC112, CCDC69, CCM2, CD82, CDC42EP4, CDK5, CDK5RAP1, CENPE, CEP152, CHEK1, CHFR, CIC, CLCN7, CLUH, CLYBL, COL4A1, COL7A1, CREBBP, CRK, CSK, CSNK1G2, CTIF, CYB561D2, CYB5R5, DALRD3, DCXR, DENND2A, DENND5B, DIAPH1, DIPK2A, DLG5, DLST, DLX4, DNAAF10, DNAJC6, DNASE1, DNPH1, DPAGT1, DTNBP1, EGLN2, ENTPD6, EOLA1, EPB41L2, ERCC1, ESYT2, ETV6, EXOSC1, FAM222B, FAM86B1, FBH1, FBXO41, FBXO6, FEM1A, FER, FJX1, FLAD1, FLOT2, FOXO3, FOXP4, FZR1, GLCE, GMPR2, GNB5, GNPTAB, GOLGA2, GOLPH3L, GPRC5A, GPRC5C, GRAMD2B, GRIPAP1, GRK6, HIPK3, HIVEP2, HIVEP3, HMBOX1, HNRNPU, IFIT2, IGF2BP1, INCENP, INTS1, IRS1, ITGB3, JADE2, JAGN1, KCMF1, KCNAB2, KIAA0408, KIAA0753, KLC2, KLF7, KLHL21, KMT5A, KTN1, LRFN1, LURAP1, LY6K, MAGI3, MAML1, MAP1A, MATCAP2, MATR3, MBD6, MCFD2, MDM4, METTL4, MFAP3L, MGRN1, MLLT3, MOGS, MON1B, MOV10, MRPL53, MRPS2, MT-ND5, MTHFR, MYO5A, MYO9A, NACC1, NAGK, NAIF1, NAP1L1, NAT9, NAV1, NCLN, NCOA5, NCOR2, NDUFA12, NDUFAF5, NEDD4L, NEK2, NEK3, NHERF2, NLRC5, NME6, NQO1, NQO2, NSL1, NTHL1, NTN1, NUP50, NUP98, OGDH, OSBPL2, PALB2, PAQR4, PARP2, PCMTD1, PCNX2, PGS1, PHACTR2, PI4KB, PIGM, PIGU, PIK3R1, PIP5K1C, PKD1, PLAT, PLCG1, PLEKHB2, PLEKHG2, PMEPA1, PNN, PNPLA2, POGK, POLD1, POU2F2, PPHLN1, PPP1R35, PPP1R9A, PPP6R2, PRKAB1, PRKAR2A, PRRC1, PSEN2, PTOV1, PTPRE, PUS1, PUS10, R3HDM2, RAB11FIP1, RAB11FIP2, RABEPK, RAPGEF1, RARS1, RBM42, RBPJ, REPIN1, RERE, RGL4, RGS20, RIBC2, RIN2, RIN3, RMND5A, RNF121, RNF217, RPUSD3, RSPRY1, RTN4RL1, SAMD4A, SCAND1, SCAP, SCO2, SEC31A, SEMA4D, SFMBT1, SGPP2, SH3BP5, SHB, SHROOM1, SIAE, SIMC1, SLC12A4, SLC7A1, SLFN5, SMARCD1, SMG1, SMPD4, SNX19, SNX25, SPATA7, SPECC1L, SPG7, SPRED2, SPTLC2, SRF, SRRM1, ST3GAL2, STARD13, STIM2, STK25, SVIL, SYT12, TACC2, TBC1D13, TDP1, TET2, TGFBRAP1, THOC3, TM7SF2, TMED8, TMEM192, TMEM267, TNK2, TRAF2, TRAK1, TRIM36, TRIM68, TRIP6, TSR1, TTC39C, TUBGCP6, UBFD1, UPF3B, UQCRB, UTP14C, VMP1, VPS26B, WDR81, WDR89, WRNIP1, WWP2, XIAP, YLPM1, ZBTB11, ZC3H12C, ZCWPW1, ZDHHC23, ZFHX3, ZHX3, ZNF18, ZNF207, ZNF292, ZNF302, ZNF331, ZNF347, ZNF384, ZNF398, ZNF526, ZNF527, ZNF570, ZNF576, ZNF579, ZNF652, ZNF672, ZNF816, ZNF862, ZNFX1, ZSCAN2

Column: mmc2.xlsx-down_METTL3_OE_vs_Control-Unnamed_4
Genes (367): ABHD3, ABI2, ADAMTS9, ADNP, AFTPH, AGPAT3, ANKRD40, APOBEC3D, ASB8, ATG12, ATN1, ATP11C, AXL, B4GALT5, BBOF1, BCL7A, BMAL2, BRCA1, C6orf132, CACUL1, CAMKK1, CARMIL2, CBX5, CC2D1A, CC2D1B, CCDC122, CCDC15, CCDC198, CCDC43, CCPG1, CCR10, CDAN1, CDC14B, CENPC, CENPL, CEP104, CEP128, CEP350, CEP70, CEP78, CERK, CGAS, CGN, CHD9, CHID1, CHRAC1, CHTOP, CIC, CNN2, COG7, COG8, COMMD2, COPA, COQ10B, CORO2A, COX15, COX20, CPQ, CROCC, CSF2, CSNK1A1, CSNK1E, CSNK2A2, CUL3, CWC22, CWF19L1, DBR1, DBT, DCAF16, DDX52, DEGS1, DENND6A, DESI1, DHTKD1, DHX32, DHX33, DIAPH1, DNAJC14, EBP, EHBP1, EIF2AK2, EIF2S1, EIF3I, EMC1, ENSA, ENTPD4, ERCC1, ESCO2, ETFDH, F11R, FAM111B, FAM161B, FAM174A, FAM184A, FAM234B, FAM47E, FCF1, FGFR1, FITM2, FLAD1, FOXRED2, FRMD8, FTH1, FTO, FZD2, GAB2, GARRE1, GBA1, GCLM, GIPC1, GJC1, GNS, GSR, GTF2H3, GTSE1, HAX1, HCAR1, HCN2, HDX, HEATR3, HIVEP3, HSCB, HSD17B7, HYOU1, ICOSLG, IFT27, IL17RA, INO80C, INTS12, IRGQ, ITCH, ITM2C, ITPRIPL2, JOSD1, KANSL3, KCTD7, KDSR, KGD4, KHDC4, KIAA1586, KIF14, KIF18B, KIF1B, KIFC1, KNL1, KPNA4, LAMP3, LARP4, LARP7, LIMA1, LIN7C, LITAF, LNPEP, LRRC57, LRRC8B, LRRC8E, MAFF, MAPK14, MAPK1IP1L, MCPH1, MDFIC, MED13, MED18, MED6, MESD, METTL15, METTL2B, MGAT5, MLH3, MRPS16, MRPS27, MSH6, MTA2, MTCL2, MTDH, MTHFR, MUTYH, N4BP2L2, NAA40, NAAA, NADK2, NCAPD2, NEK1, NELFA, NFIB, NFYA, NOL9, NOM1, NONO, NPIPA2, NPLOC4, NRARP, NUP155, NUP54, NUP62, OPA3, OSBPL10, OSBPL1A, OTULINL, PAICS, PAPLN, PAX6, PCYOX1, PDE12, PDLIM5, PDP2, PDPR, PECR, PEX26, PGPEP1, PHLPP2, PIERCE2, PIGM, PIK3R1, PINX1, PIP4K2A, PITPNM1, PKMYT1, PLEC, PLEKHO2, PLXND1, PNPLA8, POLH, POLL, PPID, PPP1R12A, PPP1R3B, PPP2CA, PRDM2, PRDM4, PRKACA, PRR11, PSMC2, PSMD12, PTP4A2, PTPRF, PXMP4, R3HCC1L, RAB11FIP1, RAB15, RAB3B, RAB3GAP2, RABGEF1, RASSF4, RBM12B, RBSN, RECQL, REL, RETREG2, RETREG3, RFC1, RFFL, RIMBP3B, RLF, RLIM, RNF141, RNF168, ROCK2, RPAP2, RPL23, RPL7A, RSU1, SEL1L, SFXN3, SHF, SHISA2, SHOX2, SLC25A16, SLC25A37, SLC30A7, SLC35E1, SLC35E2B, SLC48A1, SLC67A2, SLC8B1, SLIRP, SLX4, SMARCE1, SMIM14, SNTB2, SNX27, SOD2, SPATS2, SPECC1L, SPTLC2, SRGAP1, SSBP4, SSR1, ST3GAL1, STIM2, STK32C, STK35, STX16, SYNPO, SYNRG, SYT11, TACC1, TAF1, TAF5L, TANGO2, TCAF1, TDRP, THAP5, TIMMDC1, TLCD5, TLK2, TM2D2, TM4SF19, TMED10, TMED4, TMEM120B, TMEM170A, TMEM40, TMEM41B, TMEM44, TMTC3, TOP3A, TPI1, TPM4, TPRG1L, TRIM14, TRIM16, TRIM4, TRMT10B, TSEN54, TTC7B, TTPAL, TUBB, TUT4, TXNDC15, UBA1, UBXN7, USF3, USP43, USP7, USP8, VKORC1L1, WDR12, WDR43, WDR53, WFS1, WSB1, XRRA1, YIPF4, YLPM1, ZEB1, ZFAND6, ZFP1, ZFP30, ZNF107, ZNF19, ZNF239, ZNF28, ZNF292, ZNF451, ZNF500, ZNF525, ZNF623, ZNF653, ZNF714, ZNF772, ZNF783, ZNF791, ZNF91, ZNG1F, ZSCAN22, ZSWIM1
